Gene lists read by software from the paper's tables and supplementary files (Rummagene). Names were converted to human gene symbols, whatever the organism studied; row order is not kept.

Genes (77): ALDH1A3, AOPEP, CCN2, CCND1, CD44, CDKN1A, CDKN1C, CDKN2A, CDKN2B, CDKN2D, CITED2, CLTB, COL1A2, CREG1, CRYAB, CXCL14, CYP1B1, EIF2S2, ESM1, F3, FILIP1L, FN1, GSN, GUK1, HBS1L, HPS5, HSPA2, HTATIP2, IFI16, IFNG, IGFBP1, IGFBP2, IGFBP3, IGFBP4, IGFBP5, IGFBP6, IGFBP7, IGSF3, ING1, IRF5, IRF7, ISG15, MAP1LC3B, MAP2K3, MDM2, MMP1, NDN, NME2, NRG1, OPTN, PEA15, RAB13, RAB31, RAB5B, RABGGTA, RAC1, RBL2, RGL2, RHOB, RRAS, S100A11, SERPINB2, SERPINE1, SMPD1, SMURF2, SOD1, SPARC, STAT1, TES, TFAP2A, TGFB1I1, THBS1, TNFAIP2, TNFAIP3, TP53, TSPYL5, VIM
Column: can-22-0787_supplementary_tables_suppst1-st2.xlsx-Table_S1-FRIDMAN_SENESCENCE_UP
Caption: Supplementary Tables  Click here for additional data file

Genes (121): ABCA2, ABCB9, ACP2, ACP5, AGA, AP1B1, AP1G1, AP1M1, AP1M2, AP1S1, AP1S2, AP1S3, AP3B1, AP3B2, AP3D1, AP3M1, AP3M2, AP3S1, AP3S2, AP4B1, AP4E1, AP4M1, AP4S1, ARSA, ARSB, ARSG, ASAH1, ATP6AP1, ATP6V0A1, ATP6V0A2, ATP6V0A4, ATP6V0B, ATP6V0C, ATP6V0D1, ATP6V0D2, ATP6V1H, CD164, CD63, CD68, CLN3, CLN5, CLTA, CLTB, CLTC, CLTCL1, CTNS, CTSA, CTSB, CTSC, CTSD, CTSE, CTSF, CTSG, CTSH, CTSK, CTSL, CTSO, CTSS, CTSV, CTSW, CTSZ, DNASE2, DNASE2B, ENTPD4, FUCA1, GAA, GALC, GALNS, GBA1, GGA1, GGA2, GGA3, GLA, GLB1, GM2A, GNPTAB, GNPTG, GNS, GUSB, HEXA, HEXB, HGSNAT, HYAL1, IDS, IDUA, IGF2R, LAMP1, LAMP2, LAMP3, LAPTM4A, LAPTM4B, LAPTM5, LGMN, LIPA, M6PR, MAN2B1, MANBA, MCOLN1, MFSD8, NAGA, NAGLU, NAGPA, NAPSA, NEU1, NPC1, NPC2, PLA2G15, PPT1, PPT2, PSAP, PSAPL1, SCARB2, SGSH, SLC11A1, SLC11A2, SLC17A5, SMPD1, SORT1, SUMF1, TCIRG1, TPP1
Column: can-22-0787_supplementary_tables_suppst1-st2.xlsx-Table_S1-KEGG_LYSOSOME
Caption: Supplementary Tables  Click here for additional data file

Paper: PMC9755966
